Paper: PMC9822106 (part 124 of 178)
Source: Rummagene, which extracts columns of genes from supplementary tables. Genes are given as human symbols even where the study used another organism, and not in the table's order.

Column: pcbi.1010761.s009.xlsx-Epi_GEMs-V5172
Genes (39): GADD45G, TTC31, ATP1B1, NAA30, ITFG2, SSTR3, CAMTA2, ZBP1, NNMT, RBKS, LAMC2, IER2, ZNF699, WARS1, DRAXIN, TXK, BIRC5, HSPB8, ATF3, FAM117B, CES1, SAMD9, CXCL13, CHN2, IL1R2, ATR, IQCN, TIGD1, SERPINB9, CEP128, TMEM144, ASPN, CXCR2, TNFRSF4, SMAD7, IL6R, C10orf95, ZNF862, ZNF527

Column: pcbi.1010761.s009.xlsx-Epi_GEMs-V5173
Genes (42): CD72, KRT80, EDEM1, DGCR6, ZBTB32, KRT6B, CEP120, CHM, PTPN22, ACTB, TLR5, NR4A1, JCHAIN, MAP4K5, STX11, FAM25A, LIM2, ZNF414, TCAP, ZNF439, DUSP5, QTMAN, TM4SF1, C2orf42, CDH11, GPR65, SELE, UBE2C, SETDB2, NCOA7, MARF1, IFIT5, PBX2, ZNF180, ABCB10, ACE, ESR2, TNNI2, ZNF407, SEMA3C, ZDHHC21, KLK1

Column: pcbi.1010761.s009.xlsx-Epi_GEMs-V5174
Genes (41): DGAT2, KCTD12, ABHD18, MRI1, LPGAT1, SELE, ZBTB21, ZNF550, HAUS3, CLU, BTG2, RAB11FIP2, TNFRSF9, ENPP5, SETDB2, ZNF225, RCBTB1, TUBGCP5, ARSB, JAKMIP1, ULK4, AMZ1, PTCH2, CBFA2T3, NEXN, CNPPD1, CMTR1, ACKR1, ATM, XRCC4, IER5, ZNF708, TNS2, MB, PARP8, SERPINB8, VAMP1, ZNF324, LDB2, FES, MORN3

Column: pcbi.1010761.s009.xlsx-Epi_GEMs-V5175
Genes (39): ERN1, HEG1, MATN3, ZNF41, CNTNAP3B, LMO7, HEPHL1, ZG16B, GPR183, NFAM1, AHNAK2, PHF21A, PABPC3, AXIN1, ACBD4, FABP4, RRM2, DUSP16, TRABD2A, CDKN3, RINL, ADAMTS2, ZNF117, TREM1, KRABD5, PRIMPOL, BLTP3B, SLC9B1, C6orf132, C11orf71, ADGRF1, RPAP1, SPMIP4, NNMT, KLF8, HAS1, FABP5, SLC46A3, U2AF1

Column: pcbi.1010761.s009.xlsx-Epi_GEMs-V5176
Genes (38): PRKCA, KIR2DL4, HFE, ODAD3, WWC3, ZFP82, IRAG2, RASGRP1, SGSM2, FBXO32, TXNIP, CD247, PTPRE, GZMM, MTG1, EFNA5, ITGAM, LMO7, ALDH3B1, AMY2B, CATSPER2, CTSK, RASSF3, ASPN, APLN, LRP1, PATL2, PLAC9, DRC2, ZNF668, PDE4DIP, GUCY1A1, TMEM170B, LCE3D, GRAP2, SAMD3, TRIM52, USP25

Column: pcbi.1010761.s009.xlsx-Epi_GEMs-V5177
Genes (39): CSGALNACT1, TSC1, MPRIP, GGT1, ZNF527, TCN2, RASGRP1, PDGFRL, APOLD1, KIR2DL1, SAMSN1, GCSAM, GLCCI1, NCOR2, SEMA3A, TAGAP, SOSTDC1, IKZF3, RRAGB, SLC2A13, IRF9, ZBTB39, ACOT4, ELMO1, CD72, CCDC3, TIMP2, DDX10, PLXNC1, CFAP20, S100A8, CTDSPL2, MLC1, SMURF2, SOD2, TSPAN2, ZNF816, SMARCA2, MAN2B2

Column: pcbi.1010761.s009.xlsx-Epi_GEMs-V5178
Genes (38): CPT1A, ZNF41, AGAP6, PABPC1L, H2AZ1, ARHGEF9, SEC24A, ABCB1, ZNF248, FBN2, CCL11, FABP4, ZKSCAN2, SSH1, GMPR, ZNF668, NRAS, RNF146, SULT1A1, LIPT2, CUTC, SNX20, LDLRAD4, LTO1, SERPINB4, NBL1, TNS2, ITPK1, COL6A2, COL7A1, DUSP5, FTL, PRR5L, KANK3, WDR89, AKR1C1, SYTL3, SSBP2

Column: pcbi.1010761.s009.xlsx-Epi_GEMs-V5179
Genes (43): PIGR, GRAP2, HPSE, JADE1, MMP23B, TPM1, PRR7, ZNF275, PHF8, ABHD14A, S1PR2, BAZ2B, FUT8, TRIM66, IKBKB, KRT75, BLNK, NOXA1, DBF4B, CD244, SBF2, CH25H, SMAD7, CCDC50, SFI1, EXD3, ACE, TRAPPC11, TMSB15B, ZBTB26, GDF15, LLGL2, NOP9, LAPTM4A, ABCB1, LIPH, FANK1, HSD11B1, CXCR3, KLK5, TLR2, BMF, RAB39B

Column: pcbi.1010761.s009.xlsx-Epi_GEMs-V5180
Genes (37): IGFBP6, CNTNAP3B, CTSC, KCNK5, BICDL1, GAS6, TAPT1, BST1, GALC, RNASEL, ATP8B2, ATR, FAM25A, P2RY10, UBASH3A, RUNX2, ZNF211, WBP2NL, EGR2, CORO1C, CXCR6, COL13A1, AK9, KIAA0513, S1PR5, PRPF39, LAIR1, RPL23A, IL17RA, GZMB, EGR3, NSMAF, ATP6V1E2, MMP19, CEMIP, CCDC18, NEO1

Column: pcbi.1010761.s009.xlsx-Epi_GEMs-V5181
Genes (42): FXYD1, N4BP3, MYL1, DPYD, KCNMB3, GALC, KCNQ1, CEP126, DPY19L3, IFIT1, STAMBPL1, EGR2, ETV1, GLIPR2, CDKN1A, FILIP1L, AHCYL2, ENGASE, LEAP2, PLCE1, CIITA, FBXL17, NOTCH4, PECAM1, SMOC2, PERP, KCTD12, ZNF776, TMPRSS11A, FBN2, STX1A, SLC12A6, CST3, FCHSD1, RSKR, FBLN1, KSR1, SH2D2A, TTC21B, HLX, ZNF573, CLCN6

Column: pcbi.1010761.s009.xlsx-Epi_GEMs-V5182
Genes (41): RIGI, ESR2, NHERF2, E2F5, ANO9, RAB8B, MARK2, PSCA, STARD9, KRT7, WDR54, ALG6, C12orf60, ZFX, SMIM1, LIPT1, C1QA, KCNMB3, PATJ, FCHSD2, SMIM14, ZNF780A, RABGEF1, ZNF410, P2RY14, SHISA2, SLC24A1, PECAM1, GATA3, ZBED2, F3, HBEGF, FCRL2, RSAD1, MIGA1, MRPL38, RP9, NAIF1, S1PR2, DIABLO, BCL2L14

Column: pcbi.1010761.s009.xlsx-Epi_GEMs-V5183
Genes (43): SYTL2, ERCC5, PDZK1IP1, PIBF1, ZBTB49, ZBTB4, PABIR3, ALKBH6, CD59, OLFML2A, FLT4, SULT2B1, GTPBP2, IRF5, RLN2, MICAL1, P2RY8, VWA1, TMEM131, ARHGAP11B, SYNPO2, GFI1, WFDC1, BDKRB2, DENND6B, RAB11FIP2, RAP2C, SPRR3, TTLL3, ZNF362, ZNF18, SFT2D2, CATSPERG, GZMA, CIITA, DAB2, FASLG, EFHC1, TENT4B, SLC16A13, SLC7A7, TFF3, SNX10

Column: pcbi.1010761.s009.xlsx-Epi_GEMs-V5184
Genes (39): FRY, ZNF91, IL9R, PDGFA, SECTM1, EXD3, SPEN, RNF125, GPR146, ALDH3B1, NKD2, CATSPER1, HBA1, ZDHHC21, IRAG2, AHCYL2, CFD, BEX5, HBEGF, NFAM1, PELI3, ITM2A, BRF1, CPNE7, ZNF445, CCDC191, C5AR2, HBA2, ZNF502, MYD88, KLRC2, BCLAF3, RIC8B, TRMO, PAXIP1, EBLN2, PRCP, ZNF646, BCL2A1

Column: pcbi.1010761.s009.xlsx-Epi_GEMs-V5185
Genes (36): PDGFA, RGS2, NPEPL1, NLRC3, PPP1R3F, RPUSD2, KIAA1958, RIC8B, CDC14A, TNFRSF11B, KLRC1, CELA1, TTN, PHF21A, GDPGP1, APLNR, TDRD9, SAT1, EPB42, RGS5, FBXL4, SIMC1, POFUT2, MFAP4, NFAM1, CKLF, CYP3A5, KCTD12, PARP8, ZNF284, IL6, XYLT2, SPTLC2, STXBP4, C5AR2, TACSTD2

Column: pcbi.1010761.s009.xlsx-Epi_GEMs-V5186
Genes (39): MYBL2, CASD1, ALDH2, VIPR2, CFH, TOR4A, SLC10A7, SMPDL3A, ZC2HC1C, CDA, HPSE, DSC3, COL14A1, ENTPD1, POLRMT, HES1, SRGAP2B, TUBB2B, RHOJ, UBASH3A, TTC7A, SLC12A6, LMNB1, ZNF836, ACP3, FCGBP, FABP5, BMF, SPON2, RBM34, IGFBP4, MANBA, GOLGA8A, AGR3, ZSWIM4, RAB37, MYLK, TCEAL9, TSC22D1

Column: pcbi.1010761.s009.xlsx-Epi_GEMs-V5187
Genes (43): VPREB3, CADM1, GNA13, NOCT, ETV7, PAQR6, TRIM73, PTGES, KPNA5, BGN, PTPRN2, GATA2, FADS3, UBASH3A, LMTK3, SMIM1, GZMH, FZD10, ATP1A3, FN1, AKAP11, SCG5, NCR1, CCL5, KLHL25, SFXN3, SGSH, CDKN1C, EBI3, PAPPA, PDK1, SPINK6, PPM1L, MX2, SPINK2, CYBRD1, FICD, ZNF862, DCAF15, LRCH3, POLG2, YY2, DENND3

Column: pcbi.1010761.s009.xlsx-Epi_GEMs-V5188
Genes (41): ITPR1, ZGLP1, HSPB1, CATSPER2, TESPA1, B3GNT2, ARPIN, EPHX2, SETBP1, FUT8, ZNF441, NAP1L5, RAB27B, RRAGD, SGMS2, B3GALT4, BBS9, DMGDH, PAPPA, KRT80, IGFLR1, TIMD4, IL1R1, ZNF142, RALGAPA2, METTL18, FGFR1, GPR171, CDH23, GCNT4, POLL, MMP13, CIC, ZNF641, KIR2DL3, NCAM1, HOXD9, ZBTB14, PTBP2, ZHX2, TRABD2A

Column: pcbi.1010761.s009.xlsx-Epi_GEMs-V5189
Genes (39): DKK1, ZNF487, ZNF77, LMTK1, NAIP, REM2, CDKN3, OGG1, RUBCN, STK36, PIDD1, MAP4K2, BLK, SRPX, DAB2, PURA, MITF, ZEB2, ZNF280C, XYLT2, RSAD1, TRIOBP, ADA, ZNF502, LAX1, TNFAIP6, ABCC10, PRPF39, STN1, ANKRD36B, RCBTB1, NBPF9, CCSAP, GLIPR2, TRAT1, FAM174B, NFATC2, PSCA, ACSM3

Column: pcbi.1010761.s009.xlsx-Epi_GEMs-V5190
Genes (42): SGK3, MEOX1, POSTN, VAV1, PYGL, CCN2, PPP1R3B, CES4A, STX1A, CDYL2, ARHGAP25, GNA15, EIF4E3, KLRC1, MAN2A2, H1-3, EFNA5, NOMO1, TMEM131L, SLC25A37, ADAM12, BTBD9, MAP1LC3B2, ABAT, SPRY1, GTF2IRD2, ZNF880, CARS2, CD7, CCDC80, GNG8, SIRPA, INPP5B, NLRP3, CLDN10, ZNF814, GCNT4, OAS2, DIO2, MGST1, MON1B, ATF5

Column: pcbi.1010761.s009.xlsx-Epi_GEMs-V5191
Genes (37): KRT80, PSAP, KANK3, SCN1B, OTUD1, RINL, CABLES2, ZNF25, RPS3A, CD28, CYRIA, CCDC30, PECAM1, APOC1, BBS9, KICS2, F8A3, CSGALNACT2, ANKRD35, MTUS1, APCDD1, GTPBP1, NEDD9, EPB41L3, CCL20, TPRN, RNF146, TIGIT, RNF125, FBN1, ICOSLG, ETV1, PPP1R12B, ADAMDEC1, PTPRN2, ACTA2, ZNF528

Column: pcbi.1010761.s009.xlsx-Epi_GEMs-V5192
Genes (36): TGFBI, RBKS, JAG2, IL17RA, NBPF15, HEG1, PAFAH2, CXCL8, ACP5, CYP27A1, PCED1B, NTNG2, ACER3, CHD1L, KCNJ2, AQP1, POLR1F, PGBD4, FCHSD2, KIR2DL1, PAPPA, TRIM52, SOX17, DGCR8, XBP1, RGS2, RHEX, GFI1, SBK1, MTSS1, TNNC2, SLC6A6, PRKACB, GDF10, TPSAB1, CD68

Column: pcbi.1010761.s009.xlsx-Epi_GEMs-V5193
Genes (38): KLK1, EDN1, ARMC2, SPIB, TUBGCP4, SPRR2A, TMOD1, PLCXD1, ZNF445, CLCN6, CDA, RAB24, ASPM, SLFN11, CCL21, ZNF398, CBX7, PHTF1, MRTFB, L3MBTL3, CMTM2, PCNX2, SLX4, DHX58, MAGIX, IRAK2, AMTN, COX7A1, FBXW8, OTUD1, SAP25, SMOX, PHF7, AGMAT, LAX1, BIRC3, KCNJ2, PHLPP2

Column: pcbi.1010761.s009.xlsx-Epi_GEMs-V5194
Genes (43): YJEFN3, SIPA1L3, ZNF615, NUDT17, CKB, TOP3A, SLC7A11, SEMA6B, PIK3AP1, IGFBP2, DCAF5, ZNF692, GPR35, SF3A2, ZDHHC21, CLDN5, SLFN12, HCFC2, COL5A2, QTMAN, MAN2A1, NIN, PHF7, PTGDR, FN1, TBL1X, PARD6B, CDH23, PDK3, MPV17L, H2AC20, VPS33B, SULT2B1, CYSRT1, GRN, PLA2G7, DUSP4, EPHB6, KCTD20, YJU2B, ABI3, AMTN, DLC1

Column: pcbi.1010761.s009.xlsx-Epi_GEMs-V5195
Genes (41): COLEC12, RABL2A, P2RY8, FOXJ2, CRLF3, FDCSP, MIGA1, CD180, CPT1A, RASSF4, ANGPT2, ZNF14, ZNF256, FAM117A, STC1, DIABLO, HOXD8, CTSZ, POSTN, TACC3, VIPR1, AKR1C2, CALML3, USP35, COX7A1, SERPINB3, ATAD2, ZNF467, TRIM23, ZKSCAN2, ZNF564, CAPG, EPG5, CD101, SSH1, SH3TC1, ZBTB20, RNF39, SYNJ1, CD248, ENC1

Column: pcbi.1010761.s009.xlsx-Epi_GEMs-V5196
Genes (45): NABP1, DHFR2, TPSB2, PTGDR, COL1A2, HOXD8, PITX1, AP1AR, KDM6A, TRAT1, MAML2, CCDC18, BLTP3A, TBXAS1, RPS3A, PECR, CARF, FIZ1, TGFBI, LILRA5, DUOX2, TKTL1, KIAA0319L, SPIN4, AEBP1, ETV1, PTN, PCNX1, GBP3, CXCR6, SLC31A2, ABHD10, MPP7, COL11A1, CEBPB, TOP3A, VIM, ZNF417, SOCS2, ZBTB25, ABI3BP, EID2B, LMTK3, MAN2A1, ICOS

Column: pcbi.1010761.s009.xlsx-Epi_GEMs-V5197
Genes (36): ZBTB16, THAP7, APLN, IDNK, CPPED1, CHKB, EGR3, CMTM4, SPNS3, LRRC27, PPP3R1, CCNB2, BMAL1, PCED1B, TUBB, ZNF502, SPRY1, INPP5K, CDK1, CD177, HELLS, FBXL4, ZNF707, GPR15LG, RLN2, ZNF345, LRRC8C, MCAM, SEMA6B, DHRS3, AGER, RANBP9, SPARC, RBM47, FILIP1, EID3

Column: pcbi.1010761.s009.xlsx-Epi_GEMs-V5198
Genes (44): IVL, PACSIN1, SMIM43, FBLN7, ZSCAN12, AKAP8, GDPD5, SGPP1, SRGAP2, NRG1, PRKCA, MEX3C, VILL, TTPAL, KRT6B, ACOT4, SLAMF7, ZNF654, MLKL, TMEM62, BKGD, APBA2, ZNF606, TEP1, FGD2, GSPT2, TNFRSF11B, SRD5A3, SNAP47, TRRAP, LRRC75A, FAM177B, BST1, ABCD1, TIGD1, MYO5A, TANGO6, EXOC6, IL2RB, CCDC14, MS4A4A, SOX2, FAM228B, MFAP5

Column: pcbi.1010761.s009.xlsx-Epi_GEMs-V5199
Genes (44): CD200R1, LILRB4, ZNF564, SOCS3, PRKCA, DCAKD, CD4, PROCA1, SYNE3, ZNF517, SLAMF6, CLEC12A, GDF11, CATSPERG, JAK2, JADE1, KCTD7, ADAT2, DENND3, AHNAK2, ZNF675, LCAT, CASS4, ARHGAP19, S100A8, TNFRSF10A, DRAM1, TIPARP, CKM, INPP5K, CAPRIN2, L3MBTL3, ARAP3, CPLX1, NPDC1, CADM1, PEX6, CXorf65, DOCK10, CYTH3, LAX1, ABHD2, DMGDH, TCTN3

Column: pcbi.1010761.s009.xlsx-Epi_GEMs-V5200
Genes (39): BDKRB2, ATP9B, RAPGEF3, PTGER2, S100A4, SOCS7, MCOLN2, MS4A1, PLCB1, IFFO1, DDX60, ZC3H10, SELENOM, CPNE7, IL2RB, FPR2, CCL4L2, NOXA1, PARD6A, RIN3, APOBEC3A, TRIM73, LIG4, BLNK, CTSB, FAM117B, CPE, SCN9A, GUCY1A1, FPR3, CXCL13, BRCC3, LEPR, SPHK1, PIK3C2B, ADAP1, ZNF10, BNC2, LIN37

Column: pcbi.1010761.s009.xlsx-Epi_GEMs-V5201
Genes (39): IL1A, CCDC88B, TMPRSS11D, TRERF1, WDFY2, SBK1, FMO5, CHIC1, ADAM19, STAT5A, PIGR, CCDC144A, SLC25A30, ELK3, GABBR1, AGTPBP1, CPD, TMF1, RUBCNL, CAMTA2, LIG4, HBEGF, HILPDA, ZNF517, CTSG, PDGFRL, VIM, TAS2R4, MMP2, FBXO48, PLXDC1, HUS1, STRADB, MTERF2, DOP1A, PI4KA, ABCA1, KRABD5, SCEL

Column: pcbi.1010761.s009.xlsx-Epi_GEMs-V5202
Genes (40): ANKDD1A, ZNF91, RPGR, BCL9L, GATD3, SAMD10, ARHGAP24, TMEM135, RELL2, PIF1, MYBL1, CD5, LMNB1, HBB, ZNF548, PAX5, RHOJ, CBX7, ADGRF5, LGALS7B, ETFDH, ENPP5, KLRG1, SZT2, ZNF552, RBM48, B3GAT1, IL1A, PECAM1, KLF7, MAU2, CHIT1, TENT5A, SLC9A9, CD1E, RASSF4, WDR5B, PABIR3, GLCCI1, DDX60L

Column: pcbi.1010761.s009.xlsx-Epi_GEMs-V5203
Genes (42): ASF1A, TBC1D31, CIITA, ATP10A, HSPA2, PLCL1, CSF3, FABP4, COXFA4L3, ZNF510, CCDC146, UCN, FN1, OASL, GCNT1, IL17A, MLKL, SHC1, KBTBD3, CAMTA2, COL9A3, CD79B, CD177, CLU, GAS6, NFATC2, ANKRD36C, OSBPL7, NCOA4, DEFB4A, UCHL1, ABCA2, INO80D, IFI44, PANK4, PPM1N, SLC7A5, NOSTRIN, ARSG, COL5A1, NCR1, RARRES1

Column: pcbi.1010761.s009.xlsx-Epi_GEMs-V5204
Genes (41): FSD1, SNX10, FEZ1, TIGIT, GBP1, PTPN22, TTC9, IL4I1, AMY2B, ETV1, AGO1, MORN3, KLRF1, SERPINB4, NPRL3, EGFL6, SYTL3, LAMP5, CCR7, EGR2, SLC39A8, TSPAN2, ELAPOR1, FGFBP3, LRCH3, ODAPH, MTHFR, SETD1B, KCNE1, GSE1, FIBIN, FXYD1, ZBTB33, ZNF793, ABCD2, KYNU, LILRB1, PAPPA, CD68, ITGB6, ZNF362

Column: pcbi.1010761.s009.xlsx-Epi_GEMs-V5205
Genes (36): FBXL5, NEFL, OLIG1, CD247, FCSK, ZSWIM1, ZNF778, TTC33, SERPINF1, FILIP1, LYG2, MICAL3, ANGPTL2, FRMD4A, CEP128, CD86, WNT10A, ESF1, OLR1, FCMR, RHOBTB3, AGAP4, H4C5, GZMM, ZNF395, RHCG, EEIG2, S1PR3, IGIP, PCLAF, CAPN3, PMEPA1, ZNF684, FHL1, CDKN2D, NTRK1

Column: pcbi.1010761.s009.xlsx-Epi_GEMs-V5206
Genes (37): CPA3, TINAGL1, TM4SF1, F2R, ICAM1, RAD51B, MX2, GRB10, GHRL, ZNF304, EIF5AL1, PRKX, EFEMP1, ZC2HC1C, CAPRIN2, PCNX4, IFT38, AURKB, COL6A3, POLI, RETN, NPL, ZNF738, ARRDC5, CLEC5A, LAX1, GDPGP1, RNASE1, ATP7A, ATF2, HCK, ACTG2, IL4R, UPK1B, LETM2, SCYL3, RUFY2

Column: pcbi.1010761.s009.xlsx-Epi_GEMs-V5207
Genes (39): AGR2, LYN, GMEB2, IFIT1, PDPN, PTCH1, JUN, MTMR11, LHFPL6, FABP4, OSGIN2, UNK, TIGD1, SPRR2E, GRAMD1B, UQCC5, ADA2, P2RY10, UVSSA, IL3RA, LRP1, KDM5D, LAX1, TNFRSF13B, SULT1B1, HSP90AA1, PLPP3, PRICKLE4, SMAD7, MILR1, SP2, MLLT11, CYB5D1, NUP153, TMEM255B, HELLS, EML2, YPEL1, MYOM2

Column: pcbi.1010761.s009.xlsx-Epi_GEMs-V5208
Genes (42): SERPINF1, MROH8, SERPINA1, SF3A2, IGSF8, AMIGO2, SLC60A2, TRAPPC10, TRABD2A, GNA13, HOXD9, TMCO6, KLF8, PTP4A3, ZNF296, PLCE1, ITPRID2, PREX1, ARL17B, BMAL1, MRPS24, FAM174B, KMO, ACTB, CCN2, PIF1, PRDM15, MMP19, UMAD1, KCTD18, GNAO1, CACNB1, PHKG1, GOLGB1, NINJ2, DNASE1, TFPI2, MS4A2, MRPL38, IRF5, ZNF397, RASSF2

Column: pcbi.1010761.s009.xlsx-Epi_GEMs-V5209
Genes (42): THSD1, CD160, ZNF385D, SNCA, VNN1, POU3F1, ZNF385A, KANK3, ITGB6, ZNF554, CMTM2, CIITA, MTFP1, PLPPR2, ZNF780A, SLC10A7, GOLGA7B, HMOX1, IGFBP5, PRR5, TPRN, ZNF200, CYBRD1, CD200, SLA, MMEL1, CD6, CREB5, PSAP, ZNF75D, HEMK1, PCED1B, CUTC, FLT4, LRG1, USP6, RETREG1, ACOT4, IKZF2, TET2, DENND6B, PGAP6

Column: pcbi.1010761.s009.xlsx-Epi_GEMs-V5210
Genes (41): PIK3CD, CNOT9, DUSP10, GFI1, SULT1A3, BTK, GPHRB, MALT1, CPEB2, C18orf32, ZSWIM6, HSPG2, ANKS1B, ZNF420, SNX29, RLN1, ZNF74, CCDC141, ZNF12, RAB1B, CTSD, AGR3, ADGRE2, CARS2, TMT1A, ZNF43, CEP135, SULF1, NPC2, SLC43A1, NHLRC4, PTGDR, FOXO1, PELI2, ZCWPW1, MTFP1, WARS1, FAM221A, PPM1L, PHKG1, POGLUT1

Column: pcbi.1010761.s009.xlsx-Epi_GEMs-V5211
Genes (39): KCNG1, RGS9, BAMBI, DNAJC27, PDLIM1, SLC25A30, TMPRSS11D, DAAM1, ZNF254, CLEC7A, TNFRSF4, MTMR4, TPCN2, NFAM1, S100B, ARRB1, ADM, SLCO3A1, PIKFYVE, SGTB, TOP2A, KRT19, AQP3, APAF1, PITPNC1, NIBAN1, ADAP1, RPAP1, INSL3, FCRL2, NCOR2, ZNF700, PRMT7, KLRG1, PCNA, CXCR5, TOR4A, TIAM1, ZNF814

Column: pcbi.1010761.s009.xlsx-Epi_GEMs-V5212
Genes (40): SLC16A7, IL32, ZNF181, NOP9, SIRPG, C1S, DUOX2, RFX2, AGAP6, TCF7, ADGRE1, GPD1L, L3MBTL3, PRR5, SGK1, ZNF398, ANKMY1, STXBP6, STYX, DEFB4A, STS, PCDH1, ACTA2, BANK1, CAMK1, INTS4, ORAI2, INO80B, RFX7, NISCH, ZNF254, ZKSCAN8, SOBP, ZCCHC18, SPRR2D, TOX2, KCNE3, CADM1, GOLGA7B, FBXW8

Column: pcbi.1010761.s009.xlsx-Epi_GEMs-V5213
Genes (38): RNASE6, FGD2, SLC25A24, DOCK11, CPAMD8, KCNN4, NEK5, OLFML2A, SPARC, MCM7, IGF2, CD302, FAM177B, SPRR3, PAQR8, TNNT1, ZNF18, SNAI2, BEX2, ZXDA, CTSO, FBXO41, NAALADL1, PPM1L, SOX18, TRAT1, PRKCA, SYCE1L, PDGFRA, STK39, SPRY1, GATD3, RRP12, GZMK, ZNF626, CD22, CTSZ, NUAK2

Column: pcbi.1010761.s009.xlsx-Epi_GEMs-V5214
Genes (33): KRT75, CYP4V2, COL10A1, ZNF600, RGS4, CXCR5, PLEKHM1, ZNF548, ABHD13, RND1, ZBTB41, HIP1, CUL2, LMTK2, DCAKD, GALNT6, ZNF624, TMEM62, MAP9, FCRL3, SULT1A1, MLYCD, CACNA1A, ZNF875, DFFB, CPM, CRISPLD2, E2F5, ZBTB39, ZNF554, APPL1, CARMIL2, HBA2

Column: pcbi.1010761.s009.xlsx-Epi_GEMs-V5215
Genes (43): ZNF684, C5orf63, TTC12, PTGIS, PIGM, MATN3, DEFB1, ST3GAL6, NR5A2, TASL, KRABD2, SLAMF1, ITPR2, MTMR10, CCPG1, FUT4, AFF1, LYN, TMEM164, TSC22D2, GDF11, FANCA, FDXACB1, MT1G, USPL1, ATG9B, RAMP1, TSPYL2, GOLGA8A, SCN1B, LYG2, PABPC3, TNFSF13B, MS4A1, DOCK5, NFKBID, CAPN15, GALC, RAB30, PLOD2, TMEM204, NMB, CD209

Column: pcbi.1010761.s009.xlsx-Epi_GEMs-V5216
Genes (43): CD79B, PHAF1, TESC, LRP3, ZSCAN16, NKG7, UNC13D, ZNF615, S100A9, GOLGA8B, GZMA, BDP1, CERK, ITPR2, CD9, SLC16A11, POU3F1, KDM6A, POLR2J2, KLK8, FCN1, LOXL1, CD1A, HPSE, AGTPBP1, HSF4, KDM4B, PRR5L, PTCH1, ZNF329, TAGAP, NBPF19, VCAN, CTC1, CLSTN3, SRBD1, ADCY7, RCAN2, UCHL1, CYTH3, HTT, PCSK5, LGALS1

Column: pcbi.1010761.s009.xlsx-Epi_GEMs-V5217
Genes (43): ARMCX4, FHL1, ABCB7, MEOX1, STAT5B, SLC18B1, ZNF384, FAAP100, ARHGEF26, NAIP, FOXJ2, ANAPC1, LRBA, SLAMF1, AGMAT, C1QC, SLC43A2, SYT15, ITM2A, GPR27, CCN1, LYN, SYK, GDPGP1, THBS4, COL11A1, LGALS7, IL11, NCALD, IFITM10, PLCB2, TTC13, STK39, TP53INP1, HSPA2, TEP1, CALHM2, TSC22D2, SLC40A1, BASP1, KLRB1, YPEL4, ZNF256

Column: pcbi.1010761.s009.xlsx-Epi_GEMs-V5218
Genes (41): CES4A, ITGA1, GZMB, NAA16, FPR1, MAPKAPK2, S1PR3, KLK1, STEAP4, DKK1, CBLB, TTC21B, S100A7, FRMD4A, MYC, IKZF3, GPR155, PTGS1, RANBP9, S100Z, SNCA, CACNA1A, CACNB1, H2BC21, LAMB2, SLC38A12, TIPE1, CENPF, ARHGAP29, CRIP2, ZNF317, ATOSB, FAM193B, FCRL3, ANKAR, AIF1, GPAT3, KIR2DL4, FGD4, ZNF276, LGR6

Column: pcbi.1010761.s009.xlsx-Epi_GEMs-V5219
Genes (40): CCR10, GMEB1, CDC14A, KLRC1, ZNF2, NBPF20, CCDC88B, FHL1, SLFN12, LGALS3, SRF, PLAG1, SETBP1, SLC38A12, TIGD1, BEST1, CLDN15, LYL1, NINJ2, SNAI2, CCL4, IFNG, SLPI, CST3, MYBL2, HEY1, SCN1B, TLR1, KIAA0513, GPA33, SSTR3, IL13RA1, CDK5R1, SHISAL2A, SLC2A13, ENO2, PGGHG, MALT1, GMPR, LIPE

Column: pcbi.1010761.s009.xlsx-Epi_GEMs-V5220
Genes (38): ERMP1, GIMAP5, MAML3, ZNF431, LCE3D, NKRF, SLC6A16, BMF, THAP2, ZNF687, C10orf95, PMS1, FICD, CEP120, FBP1, ZNF529, KIAA0040, CNN3, STAC3, KLF9, HK3, CD14, SFRP2, CXCL12, MIA2, RAB11FIP1, GSPT2, POLK, ADAMTS1, METRNL, NCOR2, MT1X, RNF41, CIC, H1-0, CLDN4, LIMS2, PAEP

Column: pcbi.1010761.s009.xlsx-Epi_GEMs-V5221
Genes (38): HAS1, CPNE2, ASPHD2, MEF2A, ELF4, FCRL1, USP10, PLCG2, PRF1, CCL5, KIF13B, FOS, MYO5A, IKZF2, ABCA1, LYN, CYTH3, EMSY, NUDT17, PLOD2, ZNF77, CASP10, ZNF526, LPL, KCTD12, TUT1, TRAF5, TIPE2, NNMT, SEMA6A, ZNF597, NOL10, CCR1, DCAF8, CCNA2, MXRA5, CORO7, MLLT3

Column: pcbi.1010761.s009.xlsx-Epi_GEMs-V5222
Genes (37): VAV1, ICOSLG, ZNF394, ANKRD44, IL17RB, RFXAP, ZNF385A, ATP8A1, PLXND1, CD79A, SEC31B, ZNF595, CD72, RNF122, AKR1C3, ZNF550, CDC14A, PTPRJ, CHRNB1, MUC4, AP1S3, EFHC1, ZDHHC20, COL9A3, ZNF493, PYGL, ZNF107, ARAP3, SIGLEC10, PCBP3, HBA2, NPW, ENPP5, ZNF484, GCSAM, PGBD4, ADHFE1

Column: pcbi.1010761.s009.xlsx-Epi_GEMs-V5223
Genes (41): FBXW8, ACKR3, PIP4P2, AJM1, ATP2A3, CCL22, CYB5R1, PAEP, KLK6, MRNIP, CD160, GDPGP1, F8, RPL7, EPS8, FHL3, C19orf38, UBR1, LAIR2, THBS4, LIPH, RNASE7, LEPR, RND3, PLAGL1, ELMO1, ZNF764, ABTB3, CMKLR1, ACAA2, FAM117A, CSGALNACT2, SRGAP2C, RIC3, CDKN1A, CLEC5A, CTSD, CENPB, ASTE1, CCL18, CCP110

Column: pcbi.1010761.s009.xlsx-Epi_GEMs-V5224
Genes (38): SYTL2, EXOC6, TMEM140, GBP5, DNASE1L3, GPAT3, CCL22, EEF1G, ZNF76, B3GAT1, TMEM164, TMEM158, DIAPH2, UBE2V1, RERE, LY6D, NKD2, HHAT, TCFL5, DPEP2, ZNF155, ZNF680, CTSB, ANGPTL2, TNFRSF10A, ETFBKMT, SH2D1B, IRAK1, HSPB8, STAC3, SLC24A1, ZNF439, ERO1B, MFHAS1, TIRAP, TRIOBP, PYROXD1, SEMA7A

Column: pcbi.1010761.s009.xlsx-Epi_GEMs-V5225
Genes (41): ZNF253, EPB42, TNNT3, ZNF816, SOAT1, DRAXIN, BEST1, KLK1, TSPAN7, EXD3, PERP, TRAF5, SLC15A4, GGT5, EAF2, IPCEF1, TFEB, FOXO1, STMN1, SOS2, PLXND1, IL10, LRRC8C, ZNF417, LAG3, SMPD1, RFWD3, MCTP1, NDOR1, TSC22D1, ZNF43, SLC14A1, CD36, ICA1, IKZF5, ARID3B, PIF1, MS4A7, MLLT3, CCDC191, ETFBKMT

Column: pcbi.1010761.s009.xlsx-Epi_GEMs-V5226
Genes (37): CPEB2, SCLT1, GATA3, TMED5, C1QB, CA2, PAN3, NEIL2, NEFL, CXCL17, ACTA1, TGFBI, C3AR1, SCAPER, SRPX, DNASE1L3, AP5B1, C11orf71, U2AF1, RNF130, CPA3, MAPRE2, DENND4A, PPOX, ABHD15, GPAT3, ZNF528, RASSF6, C2CD2L, SNAI2, BAHD1, HIC2, AGR2, CFH, EGR2, ZNF512, FSTL1

Column: pcbi.1010761.s009.xlsx-Epi_GEMs-V5227
Genes (39): WWP2, TMCC1, ADAMTS1, PCDH17, PMEPA1, TCTN3, NCCRP1, MITF, FAXDC2, RPA4, PLXNB2, CNBD2, EZH1, CCNB2, XPO4, HIGD1B, CPA3, TAL1, ZBTB22, IER3, TRMT2B, ATM, ICA1L, OSM, FAR2, TGFB3, ZNF671, ENHO, NIBAN2, CTHRC1, PTP4A3, ZNF573, SLC25A20, SBNO2, TNFRSF9, IL17RA, KLF2, CLMB, OLFML3

Column: pcbi.1010761.s009.xlsx-Epi_GEMs-V5228
Genes (40): BEST1, MUC4, LY6D, CP, FIZ1, GZF1, LY9, ASNS, KIAA0040, SLC24A4, SPATA6, CCDC18, CTSL, PGBD2, HASPIN, KLK5, ZNF280B, GALNT10, NFIB, PHF12, SST, BCL2L14, STAT5A, KRT4, ABHD15, ZHX3, TMEM204, CCR10, IL36G, AKAP11, CNR2, NPRL2, WDFY4, PLAU, GPRASP1, MT1H, CPEB4, PTTG1, TMPRSS11E, NBPF11

Column: pcbi.1010761.s009.xlsx-Epi_GEMs-V5229
Genes (46): PTER, TMEM191B, DUSP10, NADK, PLAAT2, CLIC5, AARSD1, MCM7, TNFRSF4, KLRD1, OLFML2A, ZNF141, OGG1, CALHM2, CD34, GZMB, LCORL, RGL4, FBLN5, NBPF19, ARMH1, CD248, MYLK, CKLF, TSPAN32, ZNF785, ZNF134, PPM1D, TOR4A, HSPB1, RAPGEF1, ZNF687, ACP3, PDE3B, PTX3, SULT1B1, NMT2, PRKCD, COL6A2, GAS1, ZBTB16, CYBRD1, CAMTA2, KLF10, VPS9D1, TF

Column: pcbi.1010761.s009.xlsx-Epi_GEMs-V5230
Genes (44): CEACAM1, DYNC1LI2, ZNF281, TTC7A, ACAA2, GIMAP7, RPGR, CPSF2, PLEKHH2, MAML3, PLAAT2, ZDHHC1, NXPE3, AKNA, SNAI3, TNFRSF25, SENP1, HSPB8, ZNF551, ETFBKMT, ARID3A, MTMR10, TNFRSF9, ZNF747, PLXND1, LSM14B, FOXP4, FGD4, DGKE, NUP210, GPRC5A, GPAT3, MATN2, SNX14, PLIN2, SERPINB8, B3GAT1, AMT, COL5A2, SGPP1, ZNF487, PTGER4, DOCK9, CFB

Column: pcbi.1010761.s009.xlsx-Epi_GEMs-V5231
Genes (42): TMC5, CYBRD1, C19orf47, MAP4K2, SPMIP4, GARIN2, DGCR6, IL17A, ZNF879, ZSCAN12, CLEC2D, COX4I2, CCDC30, PIP4P2, FAM25A, GNB4, KDM1B, NR4A3, ZBTB39, RFX7, RADX, TGFBI, ZNF684, PLAGL1, IFI44L, TNFRSF18, LTC4S, TUBA1A, ASCL2, SULT1A1, BATF, ACP3, PLCB1, ETV1, SUGCT, PIP5K1B, PNP, ADGRL2, SLC25A42, GIMAP7, USP9X, MRPL38

Column: pcbi.1010761.s009.xlsx-Epi_GEMs-V5232
Genes (43): AKR1B10, HAMP, IL2, GAS1, SHISA2, IL36G, OTUD7B, ZNF524, CLEC14A, LAMB2, ZBTB24, NRG1, TTN, INAFM2, IFIT3, CYBRD1, EDN1, S100B, GLMN, SGTB, HAS2, KIR3DL1, AGR3, ZNF839, POLR3E, ABCC1, TMEM135, DENND4A, AMPD3, STK36, EPHX2, UBE2W, ZNF28, DEPDC5, BCAT1, ZNF37A, ANKMY1, MYO5A, SIPA1L1, SCT, GGA3, RSKR, CSF1

Column: pcbi.1010761.s009.xlsx-Epi_GEMs-V5233
Genes (36): ZSCAN26, SHISA2, CXCR2, PROK2, ZBTB26, SMIM1, GOLGA7B, PRF1, HS3ST3B1, ZNF155, FRY, HDAC4, COCH, ZNF395, PBX4, BEX3, MAP3K7CL, CD247, AMPD2, KANK3, PMP22, CCN2, TRPV2, RRAGD, CTLA4, ABCA1, CPA5, CCL21, RARA, MAST3, LRRC27, LTO1, CDA, PLXNC1, BCAM, TNFSF13B

Column: pcbi.1010761.s009.xlsx-Epi_GEMs-V5234
Genes (38): ACP5, TFR2, REC8, SLC9A8, ELF4, QPCT, KIAA0825, IER2, CYP3A5, FRMD4A, TAGLN, AKT3, CD6, ADAP1, AMN1, TKTL1, ETFDH, STK36, NAPB, FAM91A1, MLC1, IFI27, ZNF567, FGD2, DGKQ, PCSK5, XPO6, SLC1A7, DENND3, PPM1M, RHOU, TAS2R14, IGHMBP2, ZSWIM1, RNASEK, XPO4, SIRPA, SERPINB13

Column: pcbi.1010761.s009.xlsx-Epi_GEMs-V5235
Genes (42): IL2, ZNF776, CFL2, TMEM204, P2RY11, KANSL1L, MIGA2, EP300, TAF4, TMEM176B, GIMAP6, CCL5, NBPF10, ZNF799, FEZ1, KRT1, HTRA1, PMEPA1, FNDC1, ZNF100, RRAD, MRPS24, NXPH4, MGP, CYB561D1, CORO1C, ZNF585A, PADI2, IRAK3, ZNF234, PPM1D, METRNL, GPX3, STK36, CEMIP, APOLD1, GATD3, ZNF18, CIMIP2B, CRABP2, SDC2, TSPAN13

Column: pcbi.1010761.s009.xlsx-Epi_GEMs-V5236
Genes (41): ADCK1, CD96, PARP4, CEP162, CCDC184, NEU1, LGALS3, PTPRE, RNASE6, KDM7A, PLCE1, ZMYM3, VCAM1, MYL5, NCOR2, RND1, TFRC, CEACAM6, ANKDD1A, ARHGAP29, IKZF2, ORAI2, CALHM2, FBXO41, TNFSF12, FILIP1L, KDM4C, CCL20, C5orf63, ALS2, FAM110D, AGK, MZB1, SIRPG, SUMO4, PRSS27, ACSL6, NDRG2, CPPED1, GRAP, CAVIN3

Column: pcbi.1010761.s009.xlsx-Epi_GEMs-V5237
Genes (38): TCEANC2, LRRC32, DEGS2, PPP1R3B, FASLG, ESAM, TMTC1, GPR27, MESP1, KRT4, RHCG, IL12RB1, NCR1, VWF, IGFBP6, CDHR3, KLHL24, GMPR, KLF4, GPX3, ZNF799, ARL17B, CEACAM6, CMPK2, THSD1, LAG3, JAM2, FGL2, ZBTB49, ADTRP, TUBA1B, LAMB2, FBXO31, NUSAP1, CD22, IQCN, BACH2, CD40LG

Column: pcbi.1010761.s009.xlsx-Epi_GEMs-V5238
Genes (42): CLCA2, KRT80, RNF125, GCSAM, EREG, HECA, CCR5, EXOC2, CD5, SMIM43, SLC25A53, BEND7, EPS8L1, CYP24A1, CCDC152, ITM2A, CCDC170, ZNF100, ULK2, AJM1, APBB1, IGFL2, GABBR1, LOXL1, CCDC3, POMC, MAL2, NFE2L3, SERPINI1, CD70, LIM2, OAS3, PRDX1, KRT86, SATB1, PRKX, IGHMBP2, CLEC14A, ACTG2, RNASEL, DCN, TSC22D2

Column: pcbi.1010761.s009.xlsx-Epi_GEMs-V5239
Genes (43): ZNF320, CCNYL1, PARD6A, CD1C, IKBKE, AJM1, SPNS3, TIGIT, TATDN2, DGCR6, SOD3, AMZ1, TSPAN2, CD22, GAB3, ACP5, TNNC2, PDPR, IL6, NTS, NADSYN1, RHOBTB3, SEPSECS, TSHZ3, ANKRD36C, TTC16, BOD1L1, KLF4, PTPN22, C20orf204, SAMD10, LYPD2, ZBTB14, SLC39A8, STAT5A, EGR1, GZMB, SIRPB2, OSBPL7, LYST, DRC12, CDKN2C, ARK2C

Column: pcbi.1010761.s009.xlsx-Epi_GEMs-V5240
Genes (40): H1-3, MGLL, ZNF525, MLLT3, CLDN3, RABL2A, RNF39, ZNF669, PAFAH2, PAX5, RLN2, RADX, CTSS, MMS22L, CLMN, SST, PPM1N, GMPR, C19orf33, FSTL1, BCL2L1, KRT75, BLM, EPB42, TENT4A, ANKAR, DGAT2, DHX58, RUBCNL, MYBL1, RFWD3, MAML2, RUNX2, LYG2, HRH2, NCF4, APOL3, FUT8, YLPM1, PPM1L

Column: pcbi.1010761.s009.xlsx-Epi_GEMs-V5241
Genes (40): PTPN12, HENMT1, NACC2, ARL11, CD96, PAPPA, LAMC1, MOSPD2, FBLN7, IL2RA, HSD11B1, RPTOR, TNS2, KLRC2, SLC38A12, USP19, PRKAR2B, PLCG1, JADE1, ZNF780B, HOMER1, LYNX1, TRABD2A, KRT5, NCOR2, TCAF2, ULK4, RHOJ, ZBTB41, TPRG1, TRANK1, PRSS57, PRKAB2, SETD7, MAP3K5, UBR3, CLDN15, ARMC2, ABHD10, TBL1X

Column: pcbi.1010761.s009.xlsx-Epi_GEMs-V5242
Genes (42): GM2A, PFKFB3, TNFRSF11B, ALPL, CLIC3, FAM8A1, CD300E, PRG4, SERPINB7, CACNB1, HELQ, SNAPC1, RIPOR2, PIP5K1B, MATN3, PPM1N, ZBTB10, KRT17, RNF38, DENND5A, KBTBD8, PLTP, FSD1, TOR4A, VPS9D1, ZNF236, HPS3, C1QC, CATSPERG, BACH2, USP49, PARP15, C5orf63, RFX7, ZNF570, PRDX1, TNF, KIAA1958, ALDH1A3, DPEP2, LAIR1, EPHX2

Column: pcbi.1010761.s009.xlsx-Epi_GEMs-V5243
Genes (42): COL6A3, PADI4, C19orf47, FBXO31, FICD, POSTN, SEC24B, SIRT1, S100A8, TNFRSF10A, CAPRIN2, CAVIN3, ANTXR2, NBPF9, ZNF430, KRT6B, ZNF331, CEP192, SLC7A11, SIMC1, THY1, ZNF345, TTLL4, SLC38A12, ZNF25, ZHX3, FAM221A, GDAP2, C1QTNF3, MSLN, NEIL1, TNRC6C, RAPGEF3, LMOD3, TOP3B, GM2A, TRIB1, SKIC2, TNNC1, NUAK2, CKLF, TP53INP1

Column: pcbi.1010761.s009.xlsx-Epi_GEMs-V5244
Genes (43): LPIN2, MATN3, CRACR2A, RPS6KC1, SUSD1, GAS7, HIP1, PECR, EBF1, NMUR1, ZNF773, LEPR, DPT, ADAP1, EPHB6, IL32, JHY, MVB12B, NID1, MMP9, IGFBP4, SMCR8, TRAF1, PSCA, HDAC4, HEATR3, SPOCK2, ZNF766, CKB, MT1X, CD22, MTHFSD, MRC1, C3AR1, TRIM13, CREBBP, PDP2, JADE1, ARAP3, WDTC1, ZBTB48, CEP162, C5AR1

Column: pcbi.1010761.s009.xlsx-Epi_GEMs-V5245
Genes (39): CD2, SLC25A20, APOBEC3D, HARBI1, FAM13B, CDC14A, NHERF2, GOLGB1, LIPT2, NMT2, TMT1A, NOP9, EDRF1, NXPE3, ZBED4, HBB, CD200, ZNF420, MYO5A, SARDH, NCOR2, SLAMF6, DNAAF9, FRMD4A, CHRNE, TAF1, DRC12, FCGR2A, INAFM2, LFNG, MAGT1, ZNF7, PIEZO1, HSPB1, TTC9, IL3RA, ITPRIPL1, S100A7, MIGA1

Column: pcbi.1010761.s009.xlsx-Epi_GEMs-V5246
Genes (38): RELCH, FBRS, CSTA, FCHSD2, CABP4, LRIG2, CDC42EP4, FABP4, INTS8, SFXN5, LMO2, TNNI2, DRAM1, CCDC80, SH2D1B, CREM, TMEM244, MACIR, ZBP1, H1-4, RNASE7, FBXO48, PODXL, PTGER4, FRAT2, PAQR6, NBPF10, FCRL6, C19orf47, RAB24, CCL23, TRAPPC5, GCNT1, SERPING1, EGR3, PRIMPOL, SNED1, SZT2

Column: pcbi.1010761.s009.xlsx-Epi_GEMs-V5247
Genes (44): MAN2A1, AKT3, ADCY4, PPP1R21, LAG3, SULT1C4, ATXN7L2, CSF1, CXCR6, ZNF80, TNFAIP2, CPQ, LGALS9B, SLC25A42, CEMIP, DLEU7, APP, RRM2B, GSN, LAMC1, TMEM131L, APOBEC3A, ABHD18, FRS3, IL10RA, MAOB, PTPRS, MATN2, RB1, SELENOP, NHLRC4, SEMA6B, SERPINB8, AMIGO2, LMOD3, CD40, SPSB2, EREG, NACC2, FAR2, SPNS2, ANKDD1A, PDP1, SFXN5

Column: pcbi.1010761.s009.xlsx-Epi_GEMs-V5248
Genes (39): SLC23A2, MORN3, GZMH, FDCSP, CCSAP, GABARAPL1, MZB1, ZNF253, ANKRD35, PIP5K1B, IGFLR1, JAZF1, NPL, ATP8A1, MYL11, OAS1, CARS2, NEIL1, BTBD9, TMEM244, GSN, MSMB, PELI3, TYMS, SESN1, DENND6B, PMP22, TIAM1, TNFAIP6, GPR68, BCL6, SMKR1, ATP9B, SCGB3A1, COL15A1, SCYL3, GSDMB, THBS2, ZNF420

Column: pcbi.1010761.s009.xlsx-Epi_GEMs-V5249
Genes (42): KLRC2, CPNE2, CDA, GJB2, LOXL2, ARHGAP19, RSAD2, NR2F2, FN1, ICA1, CPNE7, LRRC2, DHFR2, XBP1, SPTBN1, GPR146, TNNI2, FUT7, GMFB, ZBTB39, TCEANC, MCAM, CNTRL, CXCR2, PIP4P2, VIM, FCGR3A, CD14, ZNF665, INO80D, ZNF577, ZNF780B, LRRC8C, METTL17, TTC22, CYGB, ZNF284, AKR1C2, RASGEF1B, AARSD1, AGMAT, LAMP3

Column: pcbi.1010761.s009.xlsx-Epi_GEMs-V5250
Genes (40): ZNF14, SLC35A1, BATF, AKR1C3, PTGER4, PLEKHM1, LPAR5, PARP8, COL6A3, FHL3, SPIN4, GSR, IFI6, CCDC152, DUSP1, HAS1, CCDC18, DERL3, PRRT3, PDCD1, ZNF776, FAP, PPM1L, SEMA3A, GZMA, GPR171, ZDHHC2, USP35, PGAP3, TNC, CFP, ARK2C, RBP1, PPM1D, USPL1, ZMAT1, CCDC3, EXD3, EID3, MYO15B

Column: pcbi.1010761.s009.xlsx-Epi_GEMs-V5251
Genes (45): MMP2, SENP3, ECHDC2, SPINK6, PLPP5, TM7SF2, FCHSD2, LTA4H, GRAP, EMCN, IFIT3, TCAP, FAM13B, CD160, ZNF592, PITPNM2, FUT8, HMGB2, FCER1A, SLC35E2B, FGD4, POSTN, ZNF783, IL18R1, WIPF3, TRIM73, CAV1, ARMC5, MRPS31, PMCH, ARHGAP26, CCDC191, BMAL1, TIMP3, ADHFE1, CEP295, YBX3, RGL4, L3MBTL4, ULK2, CLEC12A, LIM2, TANGO2, ZBED4, CFH

Column: pcbi.1010761.s009.xlsx-Epi_GEMs-V5252
Genes (40): ITIH5, KLHL17, RIC8B, WDR76, ZC3H10, FOXJ2, FRY, LST1, GNG8, MAN2A2, ZNF839, TANGO6, COG8, CHKB, FAS, CFD, AKR1C3, TMEM200A, ZNF600, HMGB2, GPATCH2L, PLOD2, ZNF841, CBX7, FBP1, CA13, BCLAF3, SEC31B, SMCR8, DRC2, NR2F1, IL11, GAS1, TGFBRAP1, PLK2, ZNF799, TNNC1, NECTIN4, ZNF595, ZNF844

Column: pcbi.1010761.s009.xlsx-Epi_GEMs-V5253
Genes (41): RAB31, SFXN5, RBP5, PIDD1, DUSP4, BLTP3A, COL5A2, TGM2, PRKAR2B, LYN, ANKRD35, CHRNA1, MTMR9, FBLN7, ADGRL2, CCDC141, RABL2A, NELL2, GATA2, PPP1R12C, FAXDC2, ICOS, XKR8, LPCAT1, PLAAT2, GALT, DUSP18, CRTAM, MGST1, KAT2B, TP53INP1, IL2RA, RP2, BLK, CD74, JAK3, TMEM204, BTN3A3, TNFRSF1B, CXorf65, ZG16B
